Paper: PMC3502768
Gene lists read by software from the paper's tables and supplementary files (Rummagene). Names were converted to human gene symbols, whatever the organism studied; row order is not kept.

Column: ABI2012-453513.nxml--Gene_symbol
Caption: assessed and the top 20 genes obtained by GOrevenge were prioritized as shown in **Table 5**  Prioritization of the genes presented in Table 4 by BioGraph exploiting unsupervised methodologies for the identification of causative disease-associated genesPTGS2CCND1CD44COL1A1ADAM17IGF1FGFR2THBS1LYNSOCS3CEBPATLR2PSEN2P2RX7WNT5AlSLC11A1CLN8FOXF1HEXBOSR1
Genes (19): LYN CCND1 OSR1 PTGS2 IGF1 THBS1 SOCS3 CD44 FOXF1 COL1A1 WNT5A CLN8 ADAM17 TLR2 P2RX7 FGFR2 PSEN2 HEXB CEBPA
